Paper: PMC7285786
Gene lists read by software from the paper's tables and supplementary files (Rummagene). Names were converted to human gene symbols, whatever the organism studied; row order is not kept.

Column: 12967_2020_Article_2400.nxml--MI_signature
Caption: we identified, the differential expression of all genes included in the ADAP2-, KLRB1-, and MIR22**3**  The expression of genes from identified MI transcriptional signatures based on our data and data obtained from GSE62646 and GSE59867 GEO datasetsLOGFCADAP2-containing MI signatureKLRB1-containing MI signatureKLRC1KLRD1KLRF1MIR21-containing MI signatureBCL6CCR1PDGFDSGK1TGFBR3FPR1S100A12MIR223-containing MI signatureMAFBNeutrophil degranulation MI signatureC3AR1CD14CLEC4DCR1FPR2SLC11A1TLR2
Genes (20): CCR1, KLRD1, SGK1, KLRF1, ADAP2, CD14, FPR2, MAFB, TGFBR3, TLR2, KLRC1, S100A12, CR1, FPR1, PDGFD, BCL6, KLRB1, SLC11A1, CLEC4D, C3AR1

Column: 12967_2020_2400_MOESM1_ESM.docx-0-Genes
Caption: and age-matched control individuals (CTRLs) was performed using GeneChip Human Transcriptome Array 2.0 (Fig. **1**)  Additional file 1: Table S1. The differentially expressed genes identified in PBMC of MI patients when compared to healthy individuals. Figure S1. Correlation matrix plot of the expression levels of gene MIR21 and target genes of this miRNA. Figure S2. Correlation matrix plot of the expression levels of gene MIR223 and target gene MAFB of this miRNA. Figure S3. Correlation matrix plot of the expression levels of differentially expressed genes from “Neutrophil degranulation” Reactome set. Figure S4. Correlation matrix plot of the expression levels of differentially expressed genes from “Cytokine Signaling in Immune system” Reactome set and of MIR21 and target genes of this miRNA. Figure S5. Correlation matrix plot of the expression levels of differentially expressed genes from “Immunoregulatory interactions between a Lymphoid and a non-Lymphoid cell” Reactome set
Genes (72): GRN, CLEC4D, KLRD1, PDGFD, SOCS3, CD14, THBS1, TGFBR3, CYP1B1, FCGR1A, PADI2, ACSL1, C12orf75, LIPN, FGFBP2, KIR2DL1, VSIG4, C3AR1, LAX1, SORT1, FLT3, FPR1, HLA-DQB1, ENPP4, PRF1, LIN7A, MERTK, AQP9, TLR8, CLEC6A, KLRF1, SYTL2, TLR2, GLT1D1, PLBD1, PYGL, CCDC144A, ADAP2, KLRC2, WDFY3, TBX21, BCL6, ADGRG1, MAFB, CEP78, HRH2, KLRB1, NRG1, CR1, CCR1, BST1, SGK1, GASK1B, KLRC3, KLRC1, GZMH, HLX, MYBL1, GZMB, IFNG, KIR2DL3, S100A12, NOG, SLC11A1, CD163, DRAM1, ASGR2, DYSF, S1PR3, NKG7, FPR2, FCRL3
